Source: Rummagene, which extracts columns of genes from supplementary tables. Genes are given as human symbols even where the study used another organism, and not in the table's order.

Genes (18): AGT, CGA, DOCK11, FBN2, GAA, GCA, GCG, GLS, GLYAT, GUCY2C, ITGA2B, MPG, QPCT, SERPINA1, SFXN1, TAT, TSHZ1, UGT8
Column: 40168_2021_1102_MOESM3_ESM.xlsx-Table_S2-Ance-code
Caption: vivo natural selection in the gut of multiple hosts (humans, mice, and zebrafish) (Fig. **1**)  Additional file 2: Table S1. The metadata of 109 Lp082 isolates (mutants). Table S2. The detailed summary of 71 SNPs computationally identified from Lp082 isolate genomes. Table S3. The Lp082 genes under the parallel evolution. Table S4. The Average Nucleotide Identity (ANI) profiling of 103 bacterial genomes (including Lp082) from Lactiplantibacillus plantarum. Table S5. Mobile elements related to Lp082 isolates. Table S6. The microbial taxonomic profiles of all fecal metagenome samples. Table S7. The microbial metabolic functional profiles of all fecal metagenome samples. Table S8. The number of SNPs annotated in the resident gut microbes. Table S9. The detailed summary of SNPs in the resident gut microbes that correlated with Lp082’s abundance

Paper: PMC8247228
